Paper: PMC12212082
Gene lists read by software from the paper's tables and supplementary files (Rummagene). Names were converted to human gene symbols, whatever the organism studied; row order is not kept.

Column: Supplemental_Table_S1.xlsx-Supplemental_Table1-Human_Gene_s
Genes (123): SCAF4, RBBP7, YPEL3, MAB21L1, PTPA, FHL1, MRTFB, FBXW7, TRAPPC6B, RIMS1, KDM6B, DIS3, PPFIA3, OGDHL, BCAS3, KCNMA1, NAV2, PRPF8, ADD3, APOO, EZH1, ATP7A, MTCH2, MAPT, MYH3, NKX2-5, ATP5MC3, ACO2, TM2D3, NUS1, GDF11, ALK, BICRA, ATAD3A, EIF4A2, TMEM43, CAPZA2, GRIA3, YWHAZ, TOMM70, PNPO, SCAMP5, CNOT1, PRDX3, MYOM2, ACOX1, ZMYND8, SUPT16H, SNCA, SETD2, TNPO2, PDCD2L, UQCRC1, SART3, TPM2, EBF3, SPTSSA, MAP2K1, CYFIP1, PSMC1, ARF3, DROSHA, RAC1, ANKLE2, KIF5C, RNF2, CERT1, MRPL50, SLC5A6, PTEN, JAG2, CDK19, MTSS2, MYL2, FGF12, VCP, SCAPER, APOL1, DOT1L, ROBO1, LRRK2, EIF6, NONO, SMN1, AGAP1, FTSJ1, SNUPN, SORD, PSMC3, YKT6, FRMD5, UBA5, SLC6A3, EMC1, NFIA, ZDHHC15, DHX9, NUP188, UNC13B, WDR5, ELAC2, FRYL, TMEM63B, NSUN6, SMARCA5, POGLUT1, SLC6A1, SRSF1, SETD1A, INTS11, DVL1, RNF220, UNC79, OGDH, FZR1, ACTN4, TARDBP, CDH1, TIAM1, CHMP2B, RNF212B, FARS2, NRXN1
